Paper: PMC11176577
Gene lists read by software from the paper's tables and supplementary files (Rummagene). Names were converted to human gene symbols, whatever the organism studied; row order is not kept.

Column: CAM4-13-e7395-s001.docx-2-gene_of_interest
Genes (17): ACTA2 CCND1 CDH1 CDH2 CLDN1 CTNNB1 EPHB3 NANOG OCLN PROM1 SNAI1 SNAI2 TCF7 TJP1 VIM ZCCHC12 ZEB1
